Gene lists read by software from the paper's tables and supplementary files (Rummagene). Names were converted to human gene symbols, whatever the organism studied; row order is not kept.

Genes (1571): GLG1 PFDN1 DAD1 SF3A3 ERAP1 CTSH UFD1 PSMB6 ANXA3 TAGLN2 SNRNP200 API5 CCT8 RALA KPNB1 WDR43 SRP9 KRI1 SUCLG1 EPS15L1 BAG6 DCTN2 EPRS1 ITGB1 STRN3 RBMX LRBA CHMP5 GNPNAT1 NDUFS6 CLPP MACF1 NUP214 RANBP1 GOT1 TIMM50 METAP1 SP100 APOO ERGIC3 PARP1 LRRC47 VARS1 ITGB4 OXCT1 ALB MSN TXNDC5 PPL RARS1 RANGAP1 AIMP1 COLGALT1 SWAP70 LAMP2 RPS6KA5 ELOC SUGT1 MCM7 CHORDC1 HNRNPF PSMD11 ARPC2 CLP1 APOL2 PCNA EIF5 HEBP1 PAK2 JAGN1 RPS18 GATAD2A PAICS PPAT UQCRC2 EIF1B ELP1 FKBP3 SERPINB4 TES ARFIP2 CLPB PTMA SCRN1 MSH2 PSMG1 VCP RBM3 OAT SRSF1 ATP1B1 IDH3B JUP UPP1 ATP5IF1 RPL35A CWC15 COPZ1 VASP RBM39 PSMB8 SUPT5H LSS EPCAM CSTF2 PITPNB ACP1 GFUS HMOX2 ATP5MG COPS6 EPS8L2 EXOSC4 GSPT1 STT3A DHFR CSNK2A1 EXOC4 NOP2 ATP5F1A DKC1 LDLR ATP5PD ATP1A1 PSME3 SGSM2 PAFAH1B2 PSMA2 ANXA2 DRG1 ATP5PO FAF2 ERP44 MRPL11 PFDN6 CNOT1 UBE3A SNRPD2 EHBP1L1 FARSB IQGAP1 TSLIG3A ACAT2 PALLD SKIC3 EIF2S2 NDUFB11 SARS2 MBOAT7 EPB41L2 GRWD1 DDX1 COX5A RHOG TJAP1 LAP3 EIF5B ATP6V1B2 CES1 PFN1 ZC3H15 TPD52 ATP6V0D1 HADHB PACS1 UGGT1 SERPINH1 NUP205 RPA1 PRKCSH SF1 COPS5 RPS8 LGALS3BP ACTR3 NCBP2 FIS1 FDPS DNM2 PRKRA SPCS2 RPRD1B OPA1 IMPDH2 ELAVL1 RPS3A LYN HSD17B10 KHDRBS1 MYL12A MAT2A SRSF3 DNAJC9 TFG NAPA STK24 RPL36 RCC1 NUP155 EIF4B SRSF10 RPS25 FOSL1 SUCLG2 SMC3 TMEM33 SRRT XRCC6 PGK1 PPFIA1 PTCD3 DYNLT1 TOP2B HDGF ATG16L2 LDHA NCEH1 EIF4EBP2 COPS8 ATAD3A USP9X BCLAF1 LTA4H TRA2B GOT2 MAPRE1 GRN BSG ESYT2 SLC7A5 SF3B6 LONP1 COMT RPS6 NPLOC4 HGS TIMM44 PGRMC1 P4HB UBL5 AXL TPP2 PGAM5 EIF4H SMS HINT1 RRP15 DTD1 RCC2 GNG5 YWHAE RRBP1 RAB7A PPP2CA SRP14 CBX3 COX7A2 CAPRIN1 HDAC1 METAP2 SNRPB RPS10 OAS3 GOLM1 EIF3I ALCAM EMC2 ATP5F1B SRPK1 CPVL MRPS2 RPL8 ALDH2 ATAD1 SLC2A1 SSRP1 EMD RPS27 MIX23 EVPL GOLIM4 LMAN2 SNX1 TMEM109 GPN1 KPNA2 CAST LCN2 RPS5 PABPC1 SSU72 MRPL46 EIF3M DNTTIP2 COPG1 SNAP23 BTF3 PABPN1 LSM3 DEK PRPS1L1 PIP4P1 BST2 CAV1 RPL18A DBNL TRMT112 PRRC2C THUMPD1 OGDH GTF2F2 PQBP1 MATR3 PRDX1 TMED10 PSMD1 PPIB LSM4 CTSC RAP1B SPTAN1 FXR1 PMM2 GPD2 TLN1 SNRPE CHTOP EIF4A3 TMEM245 COX6B1 TCOF1 GORASP2 ARPC3 MAGOHB SLC25A24 HIGD1A RYR3 PCNP PSMA3 MCM3 CPD TOMM22 ALDH18A1 RPL7A DNAJC5 CD2AP PPIA SEC11A ANXA11 CAMK2D PSME2 MAP4 TPD52L2 G3BP1 ETF1 SLC25A1 COX7A2L GCSH AARS1 MCM2 TXLNA NSF CAPN2 FARSA ADSL SLC35B2 SAP18 PAFAH1B1 PDIA4 CLTA ERP29 ALDH3A2 RPA3 SLC25A22 DPP9 HM13 PTMS PCMT1 NFIB PYGL PML NPC2 RPL7 NASP GLS PDHX WARS1 DHX15 PTBP1 FHL2 CARM1 TRIM44 TXNL1 NDUFA9 ATP5PF PLOD3 SDHA SCAMP3 TTLL12 BAG3 COXFA4L3 PLOD1 HNRNPA1 SF3B1 CAP1 POLDIP3 PMPCB CLUH CPSF6 NDUFS7 PICALM DCBLD2 RPL14 TRIR MRPS9 XAB2 AIMP2 GSTK1 HDLBP BCL10 TALDO1 HK1 LCLAT1 NDUFAB1 LAMP1 AGPS MDH1 ALDH1B1 TOP1 DR1 EIF4G1 ASS1 TRIM29 LAMB3 MTAP PDIA6 EIF5A PYM1 EIF3J STRAP COPA EIF2A HNRNPK UPF1 CHMP6 CTNNA1 QDPR PRMT1 UBAP2L LARS1 ADPGK EIF2AK2 RUVBL1 KGD4 PPP1R18 SMARCA5 ABHD10 SUMF2 EIF6 H1-5 GCN1 RNF126 RPS24 SLK CSDE1 S100A16 HPRT1 CCNK KCTD12 TMCO1 MAP2K1 NUP50 USP7 RPL11 ROMO1 RTN3 TPI1 MIF LAMC2 PTGES3 RBM15 MKKS MBNL1 PSMC3 PPP3CC CLTB NOC2L EIF3D SKIC8 CORO1B MICOS10-NBL1 EIF3C TOMM34 PRKDC ECHS1 IPO5 SPTBN1 EML4 XRN2 SPAG9 UBQLN2 ABCE1 CYRIB CKAP4 DEFA1 HYOU1 SET SERPINB6 RBM4 FKBP2 DNAJB1 TPM3 PRPF19 GALNT2 LUC7L3 VAPB GGH RTN4 B2M PSMD3 OTUB1 MCM6 ILF3 CIAPIN1 SGTA OGA ACADM IDH1 ATL3 BICD2 NONO BOLA2-SMG1P6 NDUFV1 CCT6A ECPAS SEC62 HNRNPC KPNA4 TM9SF2 RPL13 MRE11 GDI2 RECQL ATP6V1A LARP1 ACADVL KPNA3 EIF3G CAPN1 PARVA COPS4 GOSR1 RNPS1 PSMC6 POLR2C RFC3 DYNLL1 ITGA3 BRI3BP SFXN1 NIBAN2 MRPL48 NUP153 SRSF2 ORMDL3 TSN UBE2V2 PA2G4 COTL1 UBA1 FASN RPS26 ZYX STAT1 NOMO1 SSR1 TOMM20 NLRP2 RPS20 PARK7 TJP1 SRI SNRPF RBM12 H4C1 PSMD4 ARF3 PPP1CC BCAS2 FLNA UBE2L3 ATXN2L VPS26A PSPC1 UBR4 RPL32 SNRNP40 TGM2 UAP1 SNRNP70 EEA1 NME2 GAPVD1 BAIAP2L1 SPCS3 MRPS23 DNAJA1 ACTL6A VAMP8 MDC1 DARS1 POLR1C HNRNPD DYNC1H1 RPA2 ATP2A2 PCBP1 DLD RPS2 PON2 ETFA NOLC1 MVP ITGA6 PGAM1 PSMA4 CSTF3 ARHGDIB HMGA1 RAD23B GYG1 IVD S100A8 PUF60 TXNDC17 HNRNPUL2 ALYREF HEXA DDX21 PSMA7 SLC45A2 PSMB4 RCN1 TCEA1 RBMS3 SNX6 ASPH SAMHD1 CALM1 IDH2 BABAM1 ABCF1 PGM2 CDV3 RPLP2 LRRC59 CSE1L PSMB10 RPL5 RPL3 CHD4 RO60 PFDN2 LIN7C CUX1 SART1 RNF114 COPB2 RBM14 NDUFA5 PEBP1 PTPN12 SLC16A3 DNM1L SRPRA RPN1 EXOSC1 IFITM2 ARHGAP1 NAP1L4 PVR ABI3 SRC MYBBP1A SPATS2L NT5C3A PHGDH MARCKS REPS2 VPS35 TMOD3 AP2B1 DYNC1I2 STMN1 NIBAN1 STX7 CLTC PSME1 FEN1 HDGFL2 RPS15A SMC4 CTSB AP2A1 ERO1A UQCRC1 SMC2 ERH CACYBP MYL6 NPM3 NDUFB10 MPZL1 BAIAP2 NUDCD1 COG2 ELOVL1 ATIC CD44 STOML2 RPL17 EFHD2 CLIC4 PLOD2 SELENOI BAX ILF2 EXOSC7 EIF3E NSFL1C DDX17 MFAP1 NUP88 ITPA UBE2K TXN RPL37A ENO1 SRSF11 RPL26 PRDX3 CYFIP1 HSPBP1 HMGA2 RPL29 CUL3 COX4I1 THOP1 CDC37 ARFGAP1 WBP11 RPL38 AHSG ANP32A RNH1 DSP H3-3B HIBADH SLIRP VDAC1 PSMC2 SHMT2 CDK1 NCAPG SUMO2 HNRNPH3 VAMP3 EIF3L PDAP1 UCHL5 ST13 USP5 DDX19B AP1S1 IER3IP1 USP14 CAB39 CASP1 WDHD1 NCBP1 RPAP3 BANF1 CALML5 THBS1 CAPNS1 DSTN CALU RCN2 CLIP1 CUL1 ADAR SERPINB5 EEF1D ACLY CHMP4B ACIN1 CTNNB1 TRIP10 RTF2 EIF4G2 MYO1C RHOA GTF2I SLC3A2 RAD50 ALDH7A1 PLIN3 S100A9 TSR2 PSMB1 RBM8A SPINT2 HSPE1 TMSB4X PEX14 RTRAF NDUFAF4 RMDN1 OTUD4 SLC38A1 S100A14 SLC25A11 CTSA CLNS1A FSCN1 GRPEL1 PDCD6IP FSIP1 HSPA5 RAN RAB1B LANCL2 PDS5A UQCR10 ZMPSTE24 DSG2 AK3 PSTPIP2 GPR107 GFPT1 ELOB SFT2D2 EEF1E1 MAPK1IP1L LYPLAL1 DLGAP4 ACTB LETM1 RANBP10 PLEC TCP1 NCLN SYNCRIP SF3B2 TSLIG3B TBL2 ABCD3 SRP72 PURB FUS PPA2 NOP56 MLKL SEC23A RAB11B RANBP3 SRPRB ATP5F1C SNRPB2 TPT1 DCTN1 SPTLC1 TNFAIP2 FLOT2 RPL28 CRKL HADHA RPL19 ADH5 RPL18 SEC13 ANXA5 PKP2 ARPC4-TTLL3 FAM120A CALR BAG2 FABP5 SPECC1 HSDL2 AACS SRP54 CRK TUFM MCM4 OGFR IGF2R MTA2 SF3B3 RALB AK1 SEC24C ACBD3 SNRPG NEDD8-MDP1 TARDBP TWF1 ACOT9 NUDT5 UBAP2 H2AC6 SQOR CASP14 GNAI3 C1QBP RPL27A EIF2S3 SH3GLB2 FKBP15 EIF2S1 DYNC1LI2 EIF3K MACROH2A1 TMSB10 CAT TP53BP1 UBA6 CYB5R3 ATP5MK CPNE3 NIPSNAP1 CNDP2 CFL1 MAIP1 GART NARS1 APRT ARPC1B BABAM2 MAP2K3 RPL6 SF3A2 MOV10 DECR1 TRMT10C PREP SUPT16H RER1 PSMD2 NDUFA13 EIF1AX NCSTN RBX1 CHLSN SLC33A1 NUCB1 NT5E NOP58 TOMM40 RPL36AL COPS3 STAT3 SCP2 QTRT1 CAND1 SAAL1 PPP1R12A RALY STOM PC RB1 S100A6 LGMN QSOX2 ERAP2 SRSF4 SURF1 SLC35A4 PSMB7 LRRFIP1 SNRPD3 ZC3HAV1 PRNP UBE2Z ARPC5L MRPL53 LRPPRC FKBP8 PDIA3 TIAL1 TJP2 DPM3 DNAJA2 PRDX5 PTPA USP15 ATP5F1D ADAM9 JPT2 PRPF6 SAE1 ATP6V1G1 S100A11 VBP1 BASP1 LOC102724594 AP1G1 LASP1 PSMA6 LSR FAH CIAO1 CTPS1 PPP1R13L SMARCA4 VAT1 SF3B4 RPS23 ESD SERBP1 ACO2 TAP1 HMGN2 ATP6V1E1 PSMA1 RPS28 RPS21 ACTR2 LSM5 LSM2 TMED7-TICAM2 AP1B1 PSMD14 CAPZB CTTN HNRNPU VTA1 RPS13 APOA1 MYO1B EIF3B EDF1 GATD3 PBDC1 WDR5 ANP32E SNRPA1 JPT1 BCAR1 DAZAP1 PSAP COPB1 CS SF3B5 CD59 STK39 ADSS2 MRPS22 PGM1 MUC15 RPL34 HNRNPH1 XPO5 MDH2 SOD2 ALDOA CNN2 SMC1A TPR NUDT21 DPP3 PPA1 PLP2 WDR1 CD9 MT2A RPL4 SEC61B SCARB2 PSMC5 CHMP1A IDH3A SPOUT1 PTPN2 RELA SIPA1 SF3A1 ARHGDIA CNBP P4HA1 FAM91A1 RPL27 HNRNPM KPNA1 APEX1 GNB2 MAGEA4 NUP37 CYBA PSIP1 NFKB2 G3BP2 DDX6 NDUFS8 HSPA9 SRP68 XRCC5 CHERP NDUFS3 PTPN1 SURF4 DDB1 ZNF638 CDC5L GANAB AFG3L2 CBFB USO1 MTX1 HK2 TAPBP TSFM SLC25A5 LAMA3 MRPL12 P4HA2 DLST GGCT IFI16 CTSD C12orf57 RPL10A CLDN1 TBCB DDX3X RAB32 RPS11 ASCC1 ZNF585B BZW1 CNOT12 TFRC TNS3 H1-2 STIP1 SH3GL1 NAT10 LSM12 KARS1 SSB ICAM1 RPS27A POR S100A2 POLD3 CARS1 IPO7 RPS4X PAFAH1B3 NUDC BID EEF1G DHX36 IFIT3 RPN2 NAA15 ADRM1 MYOF TMEM258 PFDN5 RBMS2 CAD EIF4A1 NMI TAP2 OLA1 SNU13 RPS17 TIMM13 RPS19 PSMA5 ACAD9 CALD1 MRPL49 SBDS NTMT1 TNPO1 NOSIP PRPF8 DHX9 MSH6 PHPT1 RAD21 DNASE2 PSMD12 SEC22B F11R SDC4 MTREX PPP1R14B SNF8 DCPS NSUN2 RPL30 PSMG2 EIF4E RAB18 ARL8B STXBP2 YBX1 HAT1 SUB1 ACACA PFN2 PHB2 IL1A EPHA2 FRYL RPS12 EHD1 MACROD1 UCHL3 SEC61A1 PLAA TACSTD2 NHERF1 RPL15 NUP35 SERPINB1 PCID2 FLII MRRF TOR1AIP1 PDLIM1 PPP2R5C GNG12 PXN PSMD13 ATXN10 DNAJC8 CSTB EIF3F PYCARD RPL24 CCT4 G6PD AKR1A1 CIRBP WTAP LMAN1 ACTN4 SDF4 SLC16A1 RPL13A ACAT1 HMGN1 GAPDH NCKAP1 CCT7 TMEM106B KTN1 SUMO1 MANF GOLGA2 FCHSD2 LIMA1 DTYMK EFTUD2 TGOLN2 TSPAN31 TMED2 PFKP UBE2N HSPB1 PSMD6 ANXA8 RFC2 GLRX3 MTHFD1 EIF3H GSS TMX1 DNAJB11 VCL RPL22 DYNLRB2 TUBB4B PPP4R3A LAD1 NUP93 SAR1A ECI1 S100A10 SNX5 ESYT1 IARS2 POLE3 RPL10 BCAP31 KHSRP AHCY GLOD4 PMPCA NLRP3 NBR1 UQCRB PEA15 CTNND1 ATP2B2 GRHPR SSR4 PHF5A CSNK2B YIPF6 PIGK KIF5B RPS7 BUB3 TKT PTGES2 PNP EIF3A EGFR CAVIN1 CD74 ECSIT HMGB2 SRRM2 TTF2 TMED4 WFDC2 RAB2A TMEM87A IARS1 SRSF9 PDP1 RPL12 MXRA7 VDAC2 TXNRD1 UBXN4 ANXA7 IGF2BP2 UPK3BL1 PLS3 XPO1 DCD ACTR1A VKORC1 SQSTM1 MPDU1 RPS16 RAP1GDS1 NMT1 DDOST CHCHD3 PPP6R3 SOD1 ECH1 CCS PSMB5 EEF2 ETFB PPP5C SORD SEC16A MYH9 NACA DDX39B CSTF1 DNAJB6 DDX46 IFI35 TARS1 ATG3 REEP5 NDUFS1 NDUFS2 DAP3 HSP90AB1 ERLIN1 WDR18 PRDX6 MTPN SEC31A ANXA1 DIAPH1 RFC1 CYP51A1 RUVBL2 PPME1 RACK1 PKM TRIM28 FAM162A SND1 ALDH9A1 PEF1 FLOT1 RRAS2 ADIRF RAB21 DUT LUC7L2 MTDH NUCB2 RAB5C DARS2 SCAMP2 NFKB1 H1-10 PTGR1 NUDCD2 PDCD5 PPP6C SLC30A7 PRKAR1A HADH CPNE1 AGFG1 M6PR CAPZA1 PRKAR2A WAPL HACD3 CORO1C LAMTOR2 YARS1 SUCLA2 RPS3 CBR1 RAB3GAP2 C3 UBXN1 TUBA1B MRPS21 COMMD9 HARS1 APMAP RPLP0 FKBP4 WDR36 CLIC1 CANX PSMB2 NUMA1 TP63 RPL35 BCAM ZC3H14 TECR RPL9 OCIAD2 NANS GIGYF2 RPSA UCK2 PPP2R1A CCT5 CLINT1 RTCB LGALS1 ENAH CCT2 ZNRD2 SAFB HSPA4 HSPD1 GET3 ABCF2 AIFM1 MAPK1 NAA50 SSPN MRPL37 H1-0 TRIM25 ARCN1 PPT1 COG1 LMF2 RGS10 GSTP1 HP1BP3 PSMB9 AHNAK FTH1 DRAP1 MT-ND3 TMA7 FAF1 COPE SSBP1 NUP54 SSR3 C11orf58 GPS1 SEC23IP PPM1G RUFY1 RPL23 PPP2R2A FH NUP42 TOR1AIP2 IMMT CCT3 RRM1 THRAP3 SLC25A13 INF2 GLUD1 HNRNPL TMPO HSD17B4 CHP1 ME1 BLVRB ITPR3 PSMD7 TIMM23B SLC1A5 PDLIM5 DDX42 CNOT10 PSMB3 PSMD9 RBBP4 PCYT2 RPS14 NUCLEOLIN STAU1 HCCS POLR2H HLA-A GTF2F1 IKBIP RPL23A CHCHD2 MCM5 MX1 YTHDF3 VTI1B PRPF4 GPI GLO1 TOMM70 NQO1 NPM1 APIP GPRC5A AKAP12 F3 MT-CO2 ALDH1A3 GSDME PPP3CA CELF1 NDUFB4 FAM3C PGD PSMD5 NAA10 ACSL3 CMPK1 RPS9 BZW2 SARNP TBCA NAMPT GMPS
Column: ADVS-7-2002747-s002.xlsx-1st_probe-Unnamed_0
Caption: Supporting Information  Click here for additional data file

Genes (856): PSMD13 SDHA EPRS1 RPS8 MDH1 SRP68 TCEA2 SPCS2 COPE RPL18A PSAT1 CYBA LSM3 CTPS1 STT3A PSMC6 ECH1 MCM6 IFI16 G3BP1 TOP1 TAF3 COPG1 BID RAB11A KTN1 PRDX6 H2AC25 C1QBP SSR1 WDR18 RPS3 FLG RNH1 PDLIM1 GRIK1 RPL4 PDIA4 XRCC6 RPS25 CCT7 COX5A TRIM28 RPS18 CHD2 NUMA1 ANXA3 ATP6V1B2 XRCC5 ACADVL ORMDL1 CALML5 EPS8L2 RUVBL1 ZC3HAV1 PEDS1-UBE2V1 PFDN1 RPS16 EIF3CL HINT1 MAGEA4 VAT1 MYOF GOT2 DARS1 TSLIG3B PLP2 CDC37 YBX1 IDH2 NDUFA5 SRP14 NME1 AHCY SCPEP1 TAGLN2 TUBB4B CMPK1 PKP1 S100A11 CCT2 SET TACSTD2 SHMT2 BAG3 TLN1 TPI1 MXRA7 RPN2 ABCE1 RPS9 HDAC2 EEF1B2 DDX1 NUP93 RPL17-C18orf32 HMOX2 FAM3C TRMT10C RPS20 TXNL1 IQGAP1 PAWR MAPK1IP1L PGRMC2 EIF5A RANBP10 COX5B ATP5F1B PHF3 GLRX3 CSNK1E TAF15 IDH3A H1-5 DCD ERC1 CS RPS11 ATG3 VAMP3 TALDO1 CCT4 PPP3CA SELENBP1 ATXN10 RPL22 ICAM1 RAB1B ENSA JPT2 PPIE HSPD1 LCN2 FKBP8 PPP1CA FASN PDIA6 RPL5 RPL23 PSMD2 ANXA2 SF3A1 IGF2BP2 RAB7A IMMT RPS10 RPS6 H4C1 COPS8 MACROH2A1 RPL10 PSMD4 LASP1 EEF1G S100A16 FSCN1 ALDH1A1 HSD17B4 PKM CTSD CCT6A H1-10 FLG2 NPM1 TRIP11 DHX9 HIBADH PPA1 PCDHAC2 VARS1 SLC1A5 FKBP2 PERP RAB5C HNRNPH3 PPP2R1A RPL13 RTN3 PAK2 RPL30 VAPB P4HB EIF3K RCN2 SNRPA IER3IP1 NUDC EIF3G CLIC1 BAIAP2L1 PML LRPPRC PPL CALU ENO1 SEC62 PSMD12 MT-CO2 DNAJA1 TMED7-TICAM2 CFL1 PSMC5 SF3B4 EEF1D SMARCE1 CTSC SGTA VAMP8 EIF2S3 ERP29 RAB21 SUMF2 RNASEH1 ECI1 ELOC SSBP1 TBCA PSMB3 PFDN2 SLC16A3 SERBP1 PTMA USP5 RANBP1 MATR3 TMSB10 HNRNPA1 DYNLRB1 VPS35 PCNA DNAJC5 HNRNPR THRAP3 RBM3 TMED10 FARSB PRMT1 ZYX YTHDF1 ALYREF ACIN1 SRPRB PSMA1 RAB2A RTN4 DBNL TOMM22 EIF3D SHROOM3 RNPS1 EGFR LOC400499 PLAA GSTO1 DYNC1I2 SH3GL2 S100A7A WDR1 PCMT1 H1-0 PAICS PGD SMARCA5 ANXA11 CASP14 MCM5 SERPINB4 STOML2 RPL7 DLST RPS2 EMD UBR2 RPS23 PMPCA NUCB1 PLIN3 EWSR1 PPT1 EIF3A SND1 DAD1 ALB RPS3A HMGN2 PSMD11 DUSP14 NIBAN2 CYB5R3 RPL14 NGEF GOLGA2 COTL1 EIF3J TMEM17 UBQLN2 DLD MYH9 FKBP1A KBTBD3 CLTA MAPK1 GRIPAP1 NAA50 CKAP4 AIFM1 RPL8 HMGB2 VCL STIP1 CD44 LRRC15 GCN1 COPA ITGA6 SSRP1 RPL28 ATP6V1G1 SUPT16H GIGYF2 RBM8A COPB2 SRSF1 HSPA8 RRBP1 PEA15 SERPINB5 MYDGF NASP HNRNPM PREP RPS13 CALM1 AHSG TNNI2 SORD HNRNPD RBBP4 ATP5F1D RPL3 ACTR3 PEBP1 SPTB EDF1 TPM3 GRN RANBP2 SUGP2 GSDMA TMED9 DUT PFN1 TPT1 THBS1 RACK1 NAPA PPP1R12A PPIB CAPNS1 CAPRIN1 SKP1 RCN1 CENPE HMGB1 GMPS F3 TAP1 SERF2 BTF3 GUCY2F RPL6 RBX1 PSMA5 CDK1 SSR3 SNAP23 PRKDC SOD1 PSMB6 IPO5 CSTF3 CBX3 PSMA6 CBR1 TUBB6 ELAVL1 TFRC ACAT1 CHERP MARCKSL1 SNRPA1 CALR KPNB1 TIAL1 RBM4 ATP5PD S100A9 CORO1C GLUD2 TXNDC5 PHGDH TNPO1 CYFIP1 TNFAIP2 STK26 HMGA1 FH GLG1 SSU72 RPL19 EIF3M RARS1 MTR EIF3L FABP5 H2BC17 PSME2 ATP5F1C PGK1 IL1A FHDC1 ETFA HCLS1 HM13 UGDH EIF4H CTNND1 PLEC SRRM2 PPP2R2A PARP1 ARPC4-TTLL3 SRP9 CANX CNN2 PCGF6 HDGF IMPDH2 LGALS1 OTUB1 SNRPD2 RPS5 AK2 RPS12 PKP3 CIAPIN1 SYNGR2 TOMM5 EFHD2 PPIA DSTN DDX19A BCAP31 BSG HNRNPH1 COX4I1 CSTA ACO2 GPI SF3B5 YTHDF2 EEF2 TXNDC17 BLVRA PIGR TMA7 RPL7A PDCD6IP TUFM ACLY FEN1 EPB41L2 PRSS33 COLGALT1 H3-3B ANXA5 RPL13A EIF4E ARCN1 RPL29 ARPC1B PRDX4 SRSF3 PPP2CA PVR AHNAK RDH11 MAT2A DDX17 SETDB1 PPA2 HNRNPU ATP6V0D1 JUP MYO6 P4HA1 CAV1 NDUFV1 UQCRC1 NIBAN1 SLC25A11 CLIC4 PFDN6 SMPD3 RTRAF LSR RPL18 EZR RPS27 SLC25A5 PRDX1 SLC3A2 PFN2 NOLC1 CNOT12 SLC16A1 ILF3 MYL6 TAOK3 RPS19 MAN2C1 LOXHD1 CTSB PRKCSH OLA1 LOC102724594 CTTN HAT1 VDAC2 EIF3F REXO2 SERPINH1 PNMA1 MAPRE1 ACP1 MYO1B H1-4 TEKT1 PAFAH1B1 TPD52L2 LAP3 ERH RPL27 UBQLN1 LRP6 LMAN2 PABPC1 SMN2 SNX2 COX7A2 SFN SNRPB2 SNRPD3 PSMA3 HDLBP EPCAM EIF3I CHCHD3 RANGAP1 G3BP2 CSTB ERG28 SFPQ LIMA1 IFITM2 SQOR MDH2 RTCB TMX1 FHL2 PNN HMGN1 DDX39A REEP5 GORASP2 SPTAN1 TCP1 USP17L24 DSC1 INKA2 RPLP2 BANF1 SOD2 TRIM29 RELA RPN1 SAR1A SRP54 KIF20B PRDX3 RPL32 SYNCRIP GSPT1 DBI MYO18B FUBP1 ATP2A2 SPATS2L GDI2 PSMC2 CD47 PNP CORO2B MANF RPS4X ANP32B FLNA EIF2B2 MVP BASP1 CD59 MCM2 RPS24 HNRNPL APOL2 RBMX SUB1 CAVIN1 PHF5A ARHGDIA DYNLL1 VDAC1 ATP5F1A PTPN1 IPO7 STRAP NSFL1C TKT TUBA1C STMN1 PSMB9 ARF1 SSB SLC6A3 PDCD5 GNAI3 TMEM33 NAP1L4 DCTN2 HSD17B10 RHOA ASPH SLIRP RPS14 BUB3 RAD23B HSPA4 RPS17 FAM120A HDAC11 CAND1 SEC22B STAU1 EIF3B TPR EIF4B CCT8 MTAP YARS1 EIF4A3 DSG4 MARCKS RPS7 PDIA3 ENAH HNRNPK TOMM20 PITPNB RPS21 HNRNPC COPB1 MPDU1 RPS27A CNBP S100A2 NPC2 HSP90AB1 PSMD3 APEX1 NACA RPL27A PTGES3 RPL35A PCNT SPDL1 HSPB1 TMPO PCBP1 EIF4G1 AKAP4 DYNC1LI2 TFG UBE2N ALDH1A3 TMOD1 ARL8B RPL15 SLC7A5 RAB11FIP4 GJA1 FKBP15 ATP1A1 PHB2 GLOD4 FYN TRDN RCC1 SRP19 EIF3E RPL12 GNB1 EIF4A1 ERP44 SF3B1 RPL23A CTNNB1 TGM3 CCT5 FBL EIF6 ALCAM PARK7 EIF1 RPL9 HRNR RPS26 ERO1A ALDOA PICALM RPL36 SEC14L6 VSIG8 PRDX5 HLA-A MTPN PIP CAD ZNRD2 PA2G4 PSMB4 NUCLEOLIN UBA1 TOR1AIP1 TXN PSME1 CCDC61 SH3BGRL3 SRSF2 CDC42 RUVBL2 EHD1 PGAM1 PPIF ANXA1 FKBP4 AP1S1 GSTP1 SEC23B SF3A2 HSPA9 SNRNP70 ACTN4 SFXN1 HADHA ACTR2 ACSF2 HSPE1 EIF2S1 UCHL3 CARM1 UQCRC2 ATAD3B PRPF19 CTH RPL34 CAPZB RPSA HMGA2 ATP6V1E1 PSPH SFT2D2 DYNC1H1 SRP72 HACD3 CYTH4 CTNNA1 AARS1 ERLIN1 RPL26 ANXA7 EIF3H CAPZA1 PHPT1 H2AJ MYL12A SAAL1 GANAB PTMS PSMA2 SRSF9 EHD4 AKAP12 CCT3 CLTC ITGB4 S100A14 RPL24 ACTB CAP1 RPL10A GAPDH RRAS2 S100A8 SF3B3 RPL36AL FKBP9 XPO1 NMT1 LRRFIP1 LDHA VCP TARDBP PLS3 FLII RPL11 EFNB2 PPP2R1B SEC13 RAN KARS1 TARS1 TPD52 ATP5PB RPS28 CHMP2A SUCLG1 BST2 NANS PSMB2 SRSF4 USO1 ETF1 SNRPF B2M NUFIP2 PSMA7 MT2A EIF2S2 COX6B1 TIMM44 TWF1 CAT DSP PFKP ADRM1
Column: ADVS-7-2002747-s002.xlsx-1st_RNA--Unnamed_0
Caption: Supporting Information  Click here for additional data file

Genes (1426): TRDN OCIAD2 LUC7L2 RBM8A ACACA YKT6 MAPRE1 ALDH2 FKBP9 BCL10 CORO1C DDX17 MAGOHB TIMM13 PGAM1 RHOA TCP1 UBE2K EIF5 LANCL2 CCS ERH CSDE1 HLA-A EGFR RACK1 TRMT112 FAM3C MTA2 COPS4 RPN1 KLRC4-KLRK1 PGD SERPINB2 MTHFD1L FEN1 CAVIN1 PARK7 GLS CD81 AKAP12 COX6B1 SSR3 ACAT1 UGDH TRIM29 EPS15L1 PHB2 TALDO1 ATAD3A IPO7 GATD3 PHPT1 GNB1 EPCAM AP1G1 SRP14 SNU13 NOP58 KBTBD3 NUP107 EWSR1 THRAP3 KRI1 DYNLL1 RPN2 UBA6 LACTB2 WDR5 LAMP1 NUP155 NASP SNRPD2 BZW1 EXOC4 CD9 S100A11 ALDH7A1 GSS DNAJA1 IGF2R SMARCC2 PRPF8 PHF5A SF3B5 XPO5 MAPK1 BLVRA CLIP1 NFKB2 CAT SH3GL1 RBMX SMARCA5 CUL1 XRCC6 ADK RRBP1 ITGA3 MCM6 FARSA H2AC6 ACAD9 POLR2C SLC3A2 PKM TPD52L2 BAIAP2L1 CMPK1 APIP LAMC2 DYNC1I2 PAICS ATP5F1C CASP1 HNRNPM PRDX1 MCM2 CLUH PSMB10 RPS28 ABCE1 DIAPH1 DDOST EIF6 WDR43 UQCRC2 ALCAM TP63 SRP68 IMPA1 SARNP BSDC1 APOL3 TMCO1 KPNA6 SF3A1 RPA2 LSM12 SF1 CDK1 RTN4 TMEM106B CTNNA1 CCT5 ELAVL1 ARHGDIB IMPDH2 HCLS1 TPT1 FAM114A1 CAPN2 BST2 SEC61B LSM2 ATL3 HNRNPD DHX9 BANF1 TMPO CHCHD2 ATP6V1G1 ATP1B1 UCHL3 TUBB HK2 UBQLN1 PSMB4 NME1 SLC35B2 TLN1 DLAT RPL3 BAG6 TIAM1 EIF2A CPNE1 MYCBP BICD2 MYO18A TIMM8A VDAC2 RPL35 SSR1 LASP1 SERPINB1 RTCB MFAP1 NUDCD1 DUSP3 OGDH DNAJC8 P4HA1 APMAP SLC35A4 TRIP11 DNAJC9 ANP32E FDPS USP14 HSD17B10 AHSA1 RPL7A RAB5C TBCB TMOD3 CWC15 RPL18A TES MTAP CASP14 PAK2 MT2A PTCD3 SCARB2 EIF3H ACBD3 SF3B1 DSG2 ANXA1 SYNCRIP MOV10 SLC1A5 RPL27 HARS1 PPIF CALML3 B2M CAP1 MTHFD1 AHNAK EIF2S3 SPCS2 TUFM ATP5F1D HMGCS1 ACTR2 RFC2 PFN1 RPL10 ARPC2 IER3IP1 DNAJB1 PRNP SLC7A1 PRKDC NDUFS3 UTP6 TJP2 MRPL50 MICOS10-NBL1 NIT2 RNF126 GOSR1 TXLNA RPS18 SEC61A1 PSMD11 CALML5 GSTP1 MDH1 PSMA5 TNC SAE1 SEC13 TMED2 PSPC1 CYBA TRIM25 S100A9 TPD52 CAPN1 INF2 ACTG1 SART1 RAD50 DYNC1LI2 NUCB1 IPO5 SAR1B SRSF3 TNS3 PRKAR2A NSF KARS1 FLOT2 LARP1 AP1S1 OPA1 ITGA6 PSMA6 CLTB EIF5B SLC16A1 PRKCA CTSC PA2G4 CAPZA1 NUP214 SERPINH1 PPP2R2A CNBP MARCKSL1 ARFGAP3 VPS51 PPP2R1A ACTR1A EFHD2 TOP2A NIBAN1 ALDH4A1 ZC3HAV1 SRRM1 NPM3 GGH HSPD1 VDAC1 VAPB RPL11 EIF5A BUB3 HDGFL2 CHCHD3 CDC5L CNOT12 MRPS22 PTPA PLIN3 PHC2 PSMB7 HACD3 FARSB SLK FKBP4 HRNR EEF1D KTN1 ATP5PD IFI16 HNRNPH1 CTPS1 AMN1 ARL8A PARP1 SSRP1 ELOB RALA RNPEP ALDOA HSPA9 SH3GLB1 RANGAP1 EIF3D ZNF207 CRKL HCCS FUBP1 LDHA ALDH18A1 DNM1L RDH11 SUN1 VASP S100A6 NAA15 PDHX VAT1 CHD4 ACOT9 MVP RPRD1B IMMT CAV1 ANKHD1 KPNA3 ZC3H14 CALU SSR4 COPG1 UBE2N MAP4K4 EIF3F SRC TFG PON2 ANXA5 S100A2 CTTN TOMM20 TMEM33 EIF3B EIF2S1 ALDH1A1 RPL12 FKBP1A RAB7A SCAMP1 SRSF1 TSLIG3B TOP1 RANBP1 SPTAN1 TNIP1 DDX39B ERP29 RUVBL2 PRDX6 NAMPT NCLN SNX6 FRYL ATP5MF DSTN CYRIB PPP1R12A NDUFS7 BCAS2 NARS1 PEA15 MRPS18B EIF4A3 TMSB4X DLD PLAA ITPR3 TXNDC12 SAP18 SFXN1 MAP4 NARS2 RPL19 CISD2 CACYBP IDH2 CD59 BABAM1 RNPS1 MXRA7 USP5 MARCKS CPD WTAP EHD4 HYOU1 ICAM1 JUP NUCB2 XRCC5 RPS24 HADHB SSBP1 SSB GSTK1 SERPINB6 ORMDL3 LRRC37A3 PRRC2C ENO1 RRP1 PSMB3 LIN7C NUP58 GMPS CKAP4 NOC2L STT3A POR CRELD2 SLC38A2 PIP LMNA GRSF1 PSMD12 LSM8 RPL18 SPINT2 VAPA GRN GCN1 ATXN10 RPLP2 BAG2 SF3A3 OPHN1 PRKAG1 ADSS2 CIRBP ACP1 DSG1 RAB11B C1QBP PHGDH GID8 ALB AIFM1 HNRNPUL1 ESYT1 NAA10 TNPO1 RPS3 CLINT1 RPL34 API5 USP7 AKR1A1 PRDX2 SMN2 NT5E CSTB IVD DAD1 SNRPD3 CIAPIN1 RALB DKC1 EXOC3 HSPB1 PPME1 ITGB4 TOMM22 PPFIA1 COPS3 ATP5F1B RPS14 HNRNPH3 RBM39 CCT8 EIF4B PSMA7 PRDX3 DSP APEX1 DEK COPB2 C1orf174 PFDN4 TSFM GATAD2B TM9SF2 OTUB1 TAP1 BAX MCM5 ACO2 SDC4 RRM1 CAMK2D PRDX5 H2BC18 CNOT10 MT-CO2 TMEM17 IQGAP1 SPTBN1 PGM2 AP1B1 PURB TFRC RPL4 ETFB RBM4 LRRC47 UPP1 ERO1A ALDH1A3 SOD2 COX4I1 CYB5R3 PNP LSS STK26 PGM3 S100A8 RPL28 RFC3 FAH GTF2I LRRFIP1 PDS5A HK1 PKP2 TIMM50 HSPE1 G6PD EMC2 PPP3CA UBAP2 TAGLN2 TGOLN2 HSP90AB1 TMSB10 LBR NOM1 MYDGF SNRPE TNFAIP2 S100A14 DTYMK SRP72 DCPS WNK1 SRP54 GPN1 RPS12 SLIRP CLNS1A USP9X PPP2CA RPS13 STRAP CBS EIF3C HSPBP1 ARMC6 PSMC4 ARPC1B TAF15 MDH2 COX7A2 GLO1 DLST TPR PEDS1-UBE2V1 HDGF VAMP8 PPA2 MIX23 ATP5MG DARS1 YARS1 TRAPPC3 EEF2 RPL22 SON NANS PRKCSH HMGA1 SF3B2 TBL2 EIF4A1 LIMA1 RAD23B DCTN2 NUP205 OXCT1 PCK2 NHERF1 HINT1 RPS19 DBNL THBS1 MAGEA4 EIF1AY MTPN TJP1 CLPB KCTD12 HNRNPA1 TINAGL1 RPS20 GNPNAT1 ENSA JPT2 COPS8 GAPDH RPL6 NDUFS6 MIF EHBP1L1 MRPL19 PC SMC1A AP3S1 WARS1 SEC23B SYNGR2 SLC16A7 EIF2B2 PTMA OGFR F3 LSM3 ELOC CAD NDUFB4 ATP5PB SLC25A22 PGK1 JPT1 SQSTM1 RUVBL1 NDUFS1 NAP1L4 HPRT1 NAA50 MYL12A SERPINB3 PPP1R14B NUBP1 HSPA5 CS ARHGAP45 PRPF19 RPL23A ARPC5L COPS5 FHL2 POLR2H IARS2 YAP1 RCN2 TPM3 PSMD1 PREP PFN2 AHCY H1-10 ZYX PVR BOLA2 EIF4E CLPP WDR1 NUDCD2 ADRM1 DNAJA2 PDLIM1 CD44 ANXA2 RPL38 ARPC4-TTLL3 CUL4B NBEA AGFG1 NDUFS8 TEKT1 RNH1 PPP6C CSNK1G2 HMGA2 EIF4G1 ZFR PLCB3 SEH1L CANX EIF1 RAD23A RPL13 LTA4H SET RALY STRN3 RPL36 NAT10 PLOD1 PSME1 VARS1 SFPQ ERLIN2 VBP1 GOT1 RECQL PURA CAST FAF2 MT-ND3 STMN1 IFI35 EEF1B2 NACA MPDU1 VKORC1 FKBP8 SDF4 C4B CDV3 RPS15A PSMC5 RBBP4 BSG SRSF7 SORD PMPCB RPLP0 RPL36AL NDRG2 ATP2C1 GPI GET4 ST13 HNRNPL TXNDC5 EPS8L2 ANXA3 ATP5PF AK1 IGF2BP3 GLG1 FSCN1 TCOF1 GNG5 DAZAP1 SMS ESD SCP2 DCD GART TP53BP1 DNAJC5 PSMD5 RPL17-C18orf32 HNRNPU EPB41L2 SF3B3 RPA1 CDC42 PSMA1 PMM2 P4HA2 LETM1 HM13 CLPTM1 PSMA4 EIF3K PGM1 PSMD7 PSMD4 RPS21 PTPN1 SNRPN AARS1 EIF3J EPRS1 PSME2 VCP PSMB8 SPCS3 RPS26 PXN NDUFA13 ALYREF RTN3 H1-5 ACADVL CLDN1 EIF3A MAP2K3 CFL1 SLC30A7 CCT2 OLA1 UGGT1 ETFA PLOD2 G3BP1 PSMB1 ARF1 CCAR2 CLTC COL1A2 PSMD13 OAT SNX5 LAD1 PACSIN2 MTX1 TMEM258 ATP5F1E IRF2BP2 CSE1L ARFGAP1 NSUN2 ERAP1 KPNA4 SUB1 PTGES2 LCLAT1 UFL1 TBCA UPK3BL1 STAT1 HDLBP NOP2 SRP19 RPS27A PSMD3 NEDD8-MDP1 HMGB1 RCC1 EEA1 SFT2D2 PSMB2 PSMD2 TOR1AIP1 PDCD5 LUC7L3 EML4 CHP1 ZC3H15 TMX1 TOMM40 RBMS2 RCN1 SMC3 PCMT1 PPP3R1 TECR DTD1 DNAJB11 CNDP2 SRPRA UQCRB MCM7 TARS1 SNX1 CUL3 RAN PSMG2 RPL23 ILF3 SND1 ATIC RPS10 PDIA3 RPL35A SMC4 ATP1A1 PLEC ACTL6A PUM1 BZW2 PLP2 CTNNB1 YTHDF3 PSMD9 SRSF9 HNRNPK LOC102724594 PSMC2 LAMB3 P4HB HSPA4 FABP5 TMEM245 SEC24C EIF3M ITGB1 LAP3 TIMM23B CCT4 RPL8 HNRNPUL2 ESYT2 STAT3 EXOSC3 PSMC6 LRPPRC PLA2G4C ECH1 IKBIP TKT COPS2 ATP2A2 SNRNP70 MTDH SUPT16H PARVA RAB2A GANAB PCID2 CHTOP CTSB SCAMP3 RAP1B ETF1 SURF4 SLC25A13 ZNRD2 NDUFA5 TOMM6 CORO1B RPS9 IDH3B SRP9 EIF3L APOA1 RSF1 HSDL2 ECI1 HMOX2 PAWR ARCN1 MRPL48 YBX1 GLUD1 LGALS3BP KIF5B UAP1 RPS17 TCEA1 NDUFAF3 FLNA RPS11 MKKS NDUFV1 DGKA RPL30 CAPZB VPS35 RAB1B CKAP5 COPE PML POLE3 IFITM2 SH3GLB2 DR1 TRMT10C PPID PLS3 TRIP10 PPP1CA PITPNB EPHA2 SCAMP2 EIF3G BID ANXA7 APOL2 TXN TMED10 ADPGK RPS16 UQCRC1 CLPX MSN MSH2 USO1 FKBP15 TRIM44 MLLT6 SRPRB WDR18 TOMM70 NOLC1 SNRNP40 MACROD1 PCNP PES1 SUMO1 YWHAE ATP6V0D1 HUWE1 NMT1 PSMC3 CALR EIF4H H4C1 TMED4 EHD1 KLC2 RTRAF RPS2 PDIA4 MAST4 SRSF2 RCC2 PSME3 TRIM28 PTTG1IP REEP5 RPL27A LCN2 RPL5 DNAJC10 PGRMC2 PFDN2 CD47 XPO1 ACADM TGM2 PFKP ASPH PMPCA PAFAH1B3 NMI GFPT1 LGALS1 SUMF2 CSNK2A1 ATP5F1A POLDIP3 TSN ATG3 KHDRBS1 QTRT1 TIAL1 RPL32 NUCLEOLIN MRPS2 SLC7A5 ACIN1 FKBP3 ITPA NUP88 TXNL1 DUT CTNND1 RANBP2 PSMA3 ZNF235 IDH3A GOLGB1 HMGN2 RBX1 MYL6 RPL13A SP100 HMCN1 PCBP1 LSM5 FOSL1 EMD HSD17B4 NSFL1C CNN2 ACTN1 RPS4X SUCLA2 PTMS CPSF6 BPNT2 SDHB COPZ1 STK39 SRSF6 NIBAN2 BTF3 LRRC59 NUMA1 STAU1 CLIC4 CHORDC1 PTGES3 PSMB9 STOML2 C11orf58 WASHC4 ILF2 H3-4 GLRX3 RRP12 RAB21 SPC24 RPS25 UBXN7 PRMT1 CLIC1 CALM1 EDF1 HGS SRSF11 CAND1 GET1 DYNC1H1 COPA MYO1C CAPG GPS1 EIF3E SRI APRT MAPK1IP1L TM9SF3 UBXN4 MYH9 GPD2 SMARCE1 SMC2 LSR PFDN1 MACF1 PDLIM5 DDX6 PM20D2 RBM33 UBXN1 PTBP1 CBR1 TAP2 MAT2A PDP1 EIF3I CARS1 ANP32A FKBP2 ACLY RPL24 PPL SRRM2 HADHA RPL14 ROMO1 PTGR1 TUBA1B RPSA PCNA AIMP1 HNRNPDL ZMPSTE24 SGTA MATR3 MTFP1 CHMP4B PEBP1 LMAN2 FASN MCM3 GLMN SKIC8 MYBPC2 SEC23A NOP56 SLTM PPM1G PPIA HP1BP3 RPL9 COPB1 TSPAN6 DDX19A CDC37 SEC22B GNAI3 ERP44 BRI3BP M6PR FH PNN CAPNS1 SNAP23 STK24 STX7 FAM120A TACSTD2 IDH1 SPTLC1 ADH5 U2AF2 PGRMC1 SDHA SCRN1 ECHS1 NPM1 SAFB CD2BP2 NUP93 MYOF UBE3A UBAP2L CRK SLC33A1 SNRPF DRG1 PPA1 CCT6A EEF1E1 RPL29 HAT1 SUCLG2 PPIB TOMM34 PICALM SPAG9 APOO RPS27L NOL11 GSN DYNLRB1 PDCD6IP COLGALT1 ATP6V1E1 ARHGDIA SF3B4 TUBB6 AIMP2 HDAC2 MRPL11 VAMP3 VCL RPS3A NUP54 DDX1 FLG2 PFDN6 NAPA NPLOC4 RPL10A F11R GOT2 SQOR BLVRB POLD3 PYM1 MRPL49 GSPT1 RPS8 NUDC CSTF2 STIP1 SUMO2 PRPF6 BASP1 CLTA VPS26A SERBP1 IARS1 NT5C3A UBE2L3 XRN2 FLII RPS7 SNRPB2 YTHDF2 DNAJC7 RAE1 DNAJC3 CCT7 STOM CSNK2B DDX21 GOLGA2 MBOAT7 AGPS ABCF1 BCAP31 SLC25A5 SCPEP1 HIBADH CALD1 MRE11 TRA2B KPNA2 ACADSB TXNRD1 TARDBP NCAPG RRAS2 GCSH LARS1 PPP6R3 DHX15 PEF1 EIF2S2 H1-2 GIGYF2 SOD1 EMG1 ACTR3 MRPL12 UBA1 PAFAH1B1 CARM1 HMGN1 CTSA UBTF SF3A2 OAS3 PGP CBX3 DNASE2 MACROH2A1 METAP2 LMAN1 ADAR PUF60 TWF1 RBM25 RBM3 DPP3 RPL7 SNRNP200 CAPRIN1 DCTN1 ERGIC3 COX5A MT-ND2 METAP1 TXNDC17 PDIA6 EEF1G RARS1 TIMM44 EIF4EBP1 H1-0 GOLIM4 RER1 MYO1B DPM3 TRIR RPS5 SNRPG S100A16 PGAM5 ACSL3 ATXN2L TPI1 IL1A COX5B PABPC1 BAG3 COTL1 MRPL46 SHMT2 RPS6 TBC1D23 SRRT GRHPR SUGT1 GDI2 TRABD PNMA1 PDAP1 SPATS2L KPNB1 PRKRA
Column: ADVS-7-2002747-s002.xlsx-2nd_probe-Unnamed_0
Caption: Supporting Information  Click here for additional data file

Paper: PMC7675039 (part 1 of 3)
